Paper: PMC5319073
Gene lists read by software from the paper's tables and supplementary files (Rummagene). Names were converted to human gene symbols, whatever the organism studied; row order is not kept.

Column: 12967_2017_1130_MOESM3_ESM.docx-0-GSE6740
Genes (64): CCNG1, NPR1, FBLN5, CRMP1, LAPTM5, PELI1, TSPYL4, TMED7, ZBTB35, TOMM20, ANKFY1, FAM114A1, ATP8A1, HPD, PANX1, STAR, GNG7, TGIF1, CD1D, AP1B1, YTHDF3, DENND5B, CBLL1, ZNF334, CORO1C, AHCYL2, MGAT4A, MIS12, EBF2, PDE6A, KIF5C, SMURF2, S1PR1, TCEA2, RNF144A, EEF1AKMT2, RB1, SNRPA, AGPAT5, TSPAN6, SORL1, NAP1L2, CCDC59, IKZF5, PABPC4, SEMA4D, EIF1B, EIF5A2, TMX4, CMPK1, SLC26A2, BMPR1A, TENT5A, KDR, ABCC5, ARRB2, ZNF639, ZNF345, PIGA, IRS1, ZDHHC7, MYOZ3, LITAF, FAM135A

Column: 12967_2017_1130_MOESM3_ESM.docx-0-GSE6740_1
Genes (56): TMEM168, GANAB, MEAF6, PCP4, SIRT1, CDC50A, NIPSNAP2, F2R, PPM1D, SCN9A, ZFHX4, EXO1, MIS12, C2orf68, NEO1, ZFP36L2, PRKCSH, SMURF2, MOAP1, SRF, KLHL3, LMO1, KCNE4, RBM39, CEPT1, ALS2CL, SMARCE1, HMGXB4, EPM2AIP1, PDE4B, KIF5C, FBLN5, CAPN7, BIN2, TENT5C, EBF2, KRT83, MKLN1, CPPED1, AGAP1, PDE7B, AMD1, GNA13, EEF1AKMT2, ARFGAP3, P4HA1, IER5, FAM114A1, PELI1, GPR68, PPM1F, QRSL1, SH2D3C, SLC39A6, GUCY2C, SSBP2
